Paper: PMC12215427
Gene lists read by software from the paper's tables and supplementary files (Rummagene). Names were converted to human gene symbols, whatever the organism studied; row order is not kept.

Column: 41598_2025_8486_MOESM1_ESM.docx-2-Target; 41598_2025_8486_MOESM1_ESM.docx-4-Target
Genes (14): ACE, AKT1, CASP3, ESR1, HMGCR, HSP90AA1, MMP9, PPARA, PPARD, PPARG, SERPINE1, SREBF2, TNF, TP53
